Paper: PMC4767228
Gene lists read by software from the paper's tables and supplementary files (Rummagene). Names were converted to human gene symbols, whatever the organism studied; row order is not kept.

Column: pgen.1005819.s012.xls-sigDMRs_suppTable_csv-Unnamed_7
Caption: cell proliferation and the rate of apoptosis [26] (Fig 1C, see S2 Fig and **S2 Table**)  Information on significant DMRs (FWER < 10%).(XLS)  Click here for additional data file
Genes (473): FOXK1, WBP1L, GDF7, GPX6, MBP, SPATA13, DKK1, FOXL2, ADGRB1, LRMDA, MACF1, BAIAP2, SMURF1, FRMD4A, ZIC5, ZKSCAN8, GMPR, EVA1A, YWHAH, FXYD4, SLC38A2, C19orf53, UTP23, S100A10, SLC12A7, CTSO, OTP, TUFT1, TNFAIP2, LVRN, IRX3, TMEM244, NKX2-5, CRYGN, F3, BANK1, SDK1, HES1, PAX1, MAP3K14, FBN2, CTNNA1, SIX4, GAREM1, EBF3, HSPA2, PROX1, CDKN2C, BARHL2, EN2, PLD1, ESR1, ADCY9, BCL6, STK32C, B3GNT7, ADCY2, AP2A2, HOXA11, FAM20C, TRIB2, AJAP1, BST2, MUC2, CLEC14A, LSP1, ID3, SHISA3, EMX2, MYCBPAP, ZNF706, EEFSEC, ONECUT1, ASPH, CALCOCO1, HOXD4, MGMT, GREM2, SIX1, ARHGAP23, MPZL2, POU2AF2, WDR27, FZD6, ADAMTSL5, HOXB13, SLMAP, SIGIRR, SIX6, SEC61G, PTPRN2, SOST, GRB14, MORN1, GRB7, SAMD11, HOXB4, SLC9A3, PCGF3, RGS10, LRRC28, EPHA4, HSPB3, RAB2A, FIGN, CRLS1, FOXC1, SIM1, KIF5B, C10orf71, SPATS1, CCDC177, WFDC5, DMRT3, FOXC2, THBS2, HOXB1, DDA1, KCNE3, RHBDL3, PBK, QTGAL, HOXA13, SPACA7, BMP4, IRX2, NR4A2, TUBA3E, CDC42EP3, SEL1L2, SOD3, PCSK9, METTL24, AFDN, ANKMY2, SYBU, TFRC, OLA1, CBFA2T3, RUNX2, NT5C2, EVX1, TBC1D9B, HOXC4, EZR, PWWP2B, WDR37, BRDT, CIRSR, NMI, RNF150, ADPRHL1, HOXA10, CYP26B1, SPATA18, LTV1, IRX6, POU3F2, STX2, ACSF3, PALLD, CSGALNACT1, BCL11A, LYNX1, SMOC1, KIF25, ESS2, ADAM32, TNFAIP3, EN1, NTF3, PPP1R9A, FZD5, CADM1, MSRA, IFRD1, EGFR, CAPN15, PPP1CC, PRDM1, AGAP1, MAP3K5, HOXB2, FAM107A, KIFC3, TBX15, KANSL1L, LMX1A, HPSE2, RASA3, GDNF, NPTN, ZNF273, NFRKB, MRPL3, TMPRSS11B, MKNK2, CCDC63, CLMP, AMPD3, CATSPERB, AP3B1, CFAP46, TOLLIP, MDFIC, ATP11A, AHRR, TEKT3, FYTTD1, GSG1L, MTSS2, ZSCAN9, SATB2, FAAH, AHCYL2, IRF8, C1orf87, NXPH2, GJB6, DRAM1, SERP2, HAND2, UPP1, ACBD3, SOX9, DIP2C, C2CD2, SIDT2, GABRB1, ALPK2, HOXB3, ANKLE2, TJP1, INPP5E, SLC9D1, FXYD7, ARK2C, KDM6B, DLX6, PLCL2, TBXT, SLC22A8, RGS22, KCNMB1, NR2F2, GNA12, NXN, ITGA7, GMDS, FOXD2, MEIS1, B4GALNT3, SIX2, B3GALNT1, PKD2L2, HRK, MFSD2A, LXN, CHI3L2, NCR2, MKI67, PLAT, CATSPER1, MIA3, ANKRD26, HDAC4, UFSP2, PXDNL, SCPEP1, STT3A, SP5, SP9, SEMA4C, MMP23B, VGLL3, CEP120, LOX, SLIT3, ESRP2, SIAH3, ADD2, PTPN5, EPHB3, HNF1A, DLGAP2, SIX3, MOV10, ALDH3B2, FOXL1, DYNLRB1, BAALC, USP36, PHACTR3, HOXB5, TXNRD1, IRX1, NRN1, STK10, TSPAN13, PDE10A, GLI3, SORCS2, TMEM174, NR2F1, FDXACB1, NSMCE4A, RREB1, NAV2, MX2, PIK3R1, MCF2L, KRTAP17-1, PARVB, STMN1, HOXD13, TBCD, MOB3A, EYA1, COMMD3-BMI1, TWIST1, CAV1, PRDM16, APBB2, SMOC2, ATP6V0A4, DLX5, MAD1L1, MAB21L2, ARMS2, FOXP2, MITF, CPE, TPM4, PRKAR1B, HOXB6, FEZF2, DHRS7C, PAX6, HOXD3, HLX, CD9, SORBS2, ERRFI1, LRRC15, ECE2, BIN1, HOXD11, EGFLAM, TRPM2, PYGO1, RPTOR, S100A13, KIF7, SFRP2, TRAPPC12, HOXD8, FOXP1, ITGA8, PODXL2, GAD1, SOX11, HOXA3, ACTRT2, MYF6, RIMOC1, MAB21L1, WFIKKN2, CPT1A, DCAF4, ZMYND11, LMTK1, CSNK1D, ALX4, SMAD3, DEPTOR, ABR, AQP1, INHBA, LURAP1, MDFI, HOXD9, GPD2, SH3PXD2A, RNF207, BHLHE22, PITX2, GLI2, NR2E1, RUNX3, ZDHHC7, COMP, BHLHE40, RNF8, SH2D4A, GYPC, OSR2, KCP, TBKBP1, FOXF1, CD248, IRS1, LRRC8C, SPON2, MAFB, SCN9A, CHRM1, MGAT5B, PRDM6, MSX1, KIAA0930, TBX20, SENP7, LRRC4, PNMA8B, SOX2, PAK6, CFAP44, SLC41A3, SULF1, TWIST2, ALX3, CUX1, MNX1, BEST4, SLC13A4, ZFHX3, SGPP2, ERN1, CYP1B1, RBFOX3, CHLSN, SEMA5A, PTGER3, SCML4, IFNGR2, GALNT9, SLC18A2, UQCRC1, FOXA1, RAX, CA12, ZIC2, CACNA1C, ADGRA1, CDKN1A, GSAP, CCR6, ZIC1, SGK1, HLA-DRB5, IFITM1, ARHGAP20, PCCA, LONRF2, WNT5A, HOXA2, INPP5A, KAZN, HECW1, PDE5A, LNX1, ADARB2, GSC, TP53INP1, GFAP, SLC35D3, ANGPT2, TMEM140, RIN2, NNAT, FOXI2, CFD, INSIG1
